Paper: PMC12718104
Source: Rummagene, which extracts columns of genes from supplementary tables. Genes are given as human symbols even where the study used another organism, and not in the table's order.

Column: rbaf109.nxml-Table_1-Gene; rbaf109_supplementary_data.pdf-0-Unnamed_0
Genes (11): BMP2, BMP6, COL10A1, COL2A1, COL9A1, COMP, MMP14, MMP16, P4HA1, SOX5, SOX9
